Paper: PMC5108805
Gene lists read by software from the paper's tables and supplementary files (Rummagene). Names were converted to human gene symbols, whatever the organism studied; row order is not kept.

Column: fphys-07-00498.nxml--Mouse_gene
Caption: 10 μl; and was performed using Bio-Rad cfx96. Primer sequences are listed in Table **3**  Primers used for RT-qPCR analysisTNF-αPAI-1MMP-13RPL-19PEPCKOccludingZO-1Claudin-2DEFA5DEFA2DEFB1CAMPMCP1MUC2MUC1MMP7
Genes (12): CAMP CCL2 DEFA1 DEFA5 DEFB1 MMP13 MMP7 MUC1 MUC2 PCK2 SERPINE1 TJP1
